Gene lists read by software from the paper's tables and supplementary files (Rummagene). Names were converted to human gene symbols, whatever the organism studied; row order is not kept.

Genes (25): CEP97, EFR3B, RPL24, SLC6A20, SEL1L, AGAP4, PCNP, ZSCAN25, TRIM39, LRRC8E, RPS20, XAB2, FBXO39, ZBTB11, PRH2, TRMT10C, NXPE3, PABPC4, BUB1B, MSH6, PRDM6, MIXL1, SRD5A1, TRIM39-RPP21, SCFD2
Column: Table1.XLSX-ST4-Unnamed_1
Caption: Click here for additional data file

Genes (24): RPS20, SLC6A20, SEL1L, PRH2, PCNP, MSH6, EFR3B, XAB2, TRMT10C, NXPE3, SCFD2, PABPC4, ZBTB11, ZSCAN25, MIXL1, PRDM6, TRIM39-RPP21, LRRC8E, RPL24, FBXO39, CEP97, SRD5A1, TRIM39, BUB1B
Column: Table1.XLSX-ST4-Unnamed_2
Caption: Click here for additional data file

Paper: PMC8864634
